Source: Rummagene, which extracts columns of genes from supplementary tables. Genes are given as human symbols even where the study used another organism, and not in the table's order.

Genes (5): CARD16 CS DOLK EDAR SNRPB
Column: main.nxml--Technique
Caption: on experimental setup on various combinations of public datasets and benchmark settings (shown in **Table 13**)  Comparison of the performance of proposed systemCODCOPDKVGCSDL

Paper: PMC9465496
